Paper: PMC11774994
Gene lists read by software from the paper's tables and supplementary files (Rummagene). Names were converted to human gene symbols, whatever the organism studied; row order is not kept.

Column: fmed-11-1534120.nxml-Table_2-Gene
Genes (6): CXCL11, FN1, IL6, MMP2, MMP3, SERPINE1
